Source: Rummagene, which extracts columns of genes from supplementary tables. Genes are given as human symbols even where the study used another organism, and not in the table's order.

Genes (9): ANKS4B, EARS2, LAMP3, PLIN4, PPP1R16B, STAP1, TLK1, UBE2F, YARS2
Column: media-1.pdf-2-Unnamed_0

Genes (9): BMF, DNASE1, ERP27, HMGCS1, KCTD20, PLIN4, SLC33A2, SMIM20, ZFP90
Column: media-1.pdf-22-Unnamed_0

Genes (14): ABRAXAS1, CCNG2, FAM168B, GZF1, LMTK2, MMP27, NCAPH, PPP1R16B, RASSF1, RBM28, RSF1, SLC6A2, UBE2F, YARS2
Column: media-1.pdf-33-ABHD16A

Genes (8): ADGRB2, BTBD18, CUL4A, DYNLT2B, GDAP1L1, OR4D1, TAS2R38, TRIM63
Column: media-1.pdf-35-Name

Genes (6): EARS2, LAMP3, PLIN4, PPP1R16B, TLK1, UBE2F
Column: media-1.pdf-37-Name

Genes (16): ABHD16A, CCNG2, DNASE1, ERP27, FAM168B, KCTD20, LMTK2, NCAPH, PLIN4, PPP1R16B, RASSF1, RBM28, RSF1, SLC6A2, SMIM20, UBE2F
Column: media-1.pdf-39-Name

Paper: PMC10802761
